Source: Rummagene, which extracts columns of genes from supplementary tables. Genes are given as human symbols even where the study used another organism, and not in the table's order.

Genes (83): F3 MMP9 C2 ANXA2 LAMC2 IL1B IL11 SOD1 MMP2 TNF GADD45A MAOA IL6 HOXA10 HOXA11 CCNB1 PRL IL1A ITGA4 AR KDR AREG DKK1 ITGAV FBN1 MSX1 MMP7 TIMP1 ESR1 PGR WNT2 VCAM1 CSF1 PTGS1 IL1R1 ITGB3 CLDN4 TGFB1 IL15 APOD VEGFA LIFR EGF EGFR BAX COMP CALCA C3 OLFM1 GAST LEP CFD PCNA PGF CRABP2 CD55 HBEGF CTNNB1 PTGS2 MID1 STMN1 ICAM1 IGF1 SFRP4 BCL2 GPX3 PAEP ESR2 CXCL12 MUC1 CCL5 CASP3 STAT3 LIF FN1 MKI67 IGFBP1 TNFRSF10B SPP1 TP53 SELL CDH1 GDF15
Column: main.nxml--Gene_Symbol
Caption: follicular fluid samples were grown in vitro and treated with irisin or leptin for 2**4**  Effect of leptin on the expression of genes related to female infertilityANXA2APODARAREGBAXBCL2C2C3CALCACASP3CCL5CCNB1CD55CDH1CFDCLDN4COMPCRABP2CSF1CTNNB1CXCL12DKK1EGFEGFRESR1ESR2F3FBN1FN1GADD45AGASTGDF15GPX3HBEGFHOXA10HOXA11ICAM1IGF1IGFBP1IL11IL15IL1AIL1BIL1R1IL6ITGA4ITGAVITGB3KDRLAMC2LEPLIFLIFRMAOAMID1MKI67MMP2MMP7MMP9MSX1MUC1OLFM1PAEPPCNAPGFPGRPRLPTGS1PTGS2SELLSFRP4SOD1SPP1STAT3STMN1TGFB1TIMP1TNFTNFRSF10BTP53VCAM1VEGFAWNT2

Paper: PMC8741429
